Gene lists read by software from the paper's tables and supplementary files (Rummagene). Names were converted to human gene symbols, whatever the organism studied; row order is not kept.

Genes (82): BAP1, BRCC3, COPS6, CYLD, DESI2, EIF3F, EIF3H, JOSD1, JOSD2, MPND, MYSM1, OTUD1, OTUD3, OTUD4, OTUD5, OTUD6A, OTUD6B, OTUD7A, OTUD7B, OTULIN, PAN2, PRPF8, PSMD14, PSMD7, STAMBP, UCHL1, UCHL3, UCHL5, USP1, USP10, USP11, USP12, USP13, USP14, USP15, USP16, USP18, USP19, USP2, USP20, USP21, USP22, USP24, USP25, USP26, USP27X, USP28, USP29, USP3, USP30, USP31, USP32, USP33, USP34, USP35, USP36, USP37, USP38, USP39, USP4, USP40, USP42, USP43, USP44, USP45, USP46, USP47, USP48, USP49, USP5, USP50, USP51, USP53, USP54, USP7, USP8, USP9X, USP9Y, USPL1, VCPIP1, YOD1, ZRANB1
Column: 12951_2025_3588_MOESM1_ESM.docx-1-Gene

Paper: PMC12247442
